Paper: PMC2386863
Gene lists read by software from the paper's tables and supplementary files (Rummagene). Names were converted to human gene symbols, whatever the organism studied; row order is not kept.

Column: 1744-8069-4-14.nxml--Channel
Caption: of the members of the TRP channel superfamily implicated in cellular sensing (see Table **1**)  Multimodal gating in mammalian somatosensory channelsTRPV1TRPV2TRPV3TRPV4TRPM8TRPA1TRPC1TRPC6ASIC1ASIC2ASIC3P2X2P2X3TREK1TREK2TASK1TASK3
Genes (17): P2RX2 TRPV1 KCNK3 ASIC1 TRPC6 KCNK2 TRPV2 P2RX3 TRPC1 ASIC2 KCNK9 KCNK10 TRPA1 TRPV3 ASIC3 TRPM8 TRPV4
